Paper: PMC6731350
Gene lists read by software from the paper's tables and supplementary files (Rummagene). Names were converted to human gene symbols, whatever the organism studied; row order is not kept.

Column: mmc1.docx-0-Gene_name
Caption: Multimedia component 1
Genes (8): CIDEC CISH G0S2 PDE3B PTEN SOCS1 SOCS2 SOCS3
